Paper: PMC12307501
Source: Rummagene, which extracts columns of genes from supplementary tables. Genes are given as human symbols even where the study used another organism, and not in the table's order.

Column: fcell-13-1583330.nxml-TABLE_2-Abbreviation
Genes (18): PRDX1 GSTP1 PRDX2 LEFTY2 CRYGS HEG1 NUCB2 TMEM198 GPNMB PDIA3 COL2A1 LCN2 SPINK1 SAA4 DCT APOA2 XCL1 THAP4

Column: Table1.xlsx-ST3-Supplementary_Table_3_The_protein_profile_of_all_subjects
Genes (542): SDC1 EPDR1 APCS GPNMB LPL NRN1 CTSH MSTN ABI3BP F5 C16orf46 VASN C5 SERPINA3 HTRA1 ITIH4 FMOD MMP2 ITIH1 ANXA2 DBF4B SEMA3A BCAN KBTBD11 B2M FAM3C TGFB2 DMKN CDH13 HCN1 APOA4 PRNP CCN3 LRG1 CHGA TNFRSF12A GPR37 AGRN PAPLN MINPP1 SHC3 KRT6A C8B PCP4 LAMB4 APP SH3BGRL3 NPTX2 TIMP1 LDHB ORM2 GP2 TCN2 MFAP2 GALNT10 QPCT DSC1 C3 DCN CLU SORCS1 THBS1 PGLYRP2 ISLR RNASE4 SIRPA PRSS56 ECM1 SPARC NTM GAPDH FTL SCUBE1 SERPINI1 HSPA8 IGFBP4 CXCL14 PLXNB2 SFRP1 ADAMTS3 APOC1 FLG2 LGALS3 F12 SCG3 KIF5C AGT CRYGS SORL1 VIM PLOD1 SOD1 C8A PENK PRKCSH KRT17 CSTB C4A LECT2 SLPI SGK2 FBLN1 DNASE2 THAP4 CRYBB2 MIF NPVF PLA2G2A ALDOA HLA-C PGK1 SEMA3F AFM NAGLU SPP1 GANAB IGFBP3 DEFA1 CLN5 CHI3L1 SELENOM PRAP1 RNASET2 C1S XYLT1 SEMA3B APOE CLSTN3 RNASE1 WFDC2 NELL2 A1BG SHROOM3 HSPG2 KRT78 INAFM2 CTBS FABP5 ANG SERPING1 C7 CNDP1 PRDX1 BTD RBP4 SERPINA7 FCGBP APOA1 CTSZ ITM2C NOTCH1 KERA TRH PRDX6 TMEM200A COL4A2 MMP14 SPON1 HYOU1 HEG1 C8G PCMT1 C9 SERPINC1 MST1 TMSB10 ADAM10 LGALS3BP NRXN1 KRT77 IGFALS MROH2B EGFLAM XIRP2 SOD3 NRXN3 CDHR1 C1RL APOM PAM GRIA4 OMG SHISA6 VAMP2 AZGP1 TTC7A ENO1 CDK3 ITM2B RS1 HSPB1 TAC3 IGFBP5 SERPINA6 CTSB NEU1 PKM FSTL4 APOA2 CFD PON1 VILL TPP1 ADGRL3 EFEMP2 VGF PSAP CPB2 LRRC4B PTPRZ1 UQCR10 PRDX2 CALML5 GOLM1 CRYGC LCN2 S100A6 ATP6AP2 CADM1 HP PGAM1 COL6A3 ENO2 GAS1 IGF1 DKK3 CFH PDIA3 ITIH5 EFNA1 PRSS1 STXBP5 NPTXR YWHAG MAN1A1 LRP2 SERPINF1 LTBP3 PEBP4 FKBP1A CFI A2M PRELP TMEM198 SEMA7A PTGDS FGFBP2 LEAP2 CPAMD8 ZG16 TBCA FBLN5 COL1A1 TF FBLN7 FTH1 GOT1 THSD4 THBS4 IGFBP6 FGB SAA1 ATXN3 RNH1 F11 GFRA1 TYRP1 APOC3 UCHL1 TKT CD14 LCN1 COX16 AKAP10 F2 PVALB STC2 SHBG NBL1 CD59 RBP3 HEXA SPINK4 SERPINE3 GLRX ADM DEFB1 OPTC NUCB1 CELSR2 TTR PRRT3 RARRES2 SORT1 CSF2RB FSTL1 CHRDL1 SPOCK2 CADM2 S100A4 DSC2 TCHH FGA APLP1 COLEC12 SELPLG EFEMP1 SLIT1 MGAT1 PCSK2 PLBD2 STC1 KRT5 JCHAIN HEXB ORM1 FAM174A DNAJC3 IGFBP7 GDF11 NRSN2 NME2 GGH CHGB LOXL1 LDHA SCG2 TWSG1 SELENBP1 AHSG LOC102723407 C1R KRT14 ADGRL1 KRT16 SERPINA5 SERPINA1 CLEC19A DAG1 CACHD1 IGFBP2 DSG1 ANGPTL7 COL9A2 PLD3 COL18A1 TSKU DPP7 LRTM1 CTSL CD99L2 GM2A APOC2 GSTO1 NPC2 FXYD6 PPIA SELENOP PPT1 CASP14 GSTP1 SERPINA4 SFRP2 PCSK1 CDH2 C6 XCL1 GRN MAPDA DDTL CLSTN2 RCN1 EEF1A1 LYNX1 ECRG4 TMSB4X PLXDC2 GNPTG ALDH3A1 OGN CPQ MEGF10 CLEC3B COA3 FGG CYTL1 ASAH1 SPINK1 KRT2 DIPK1C CRYGB CRTAC1 MXRA7 CFP TGFBI COL2A1 RCOR1 COCH CTSD LYZ SIAE CP CARTPT CTSA MYRF ACTB LSAMP HRNR FBN1 TMEM131L CST6 PDGFD CCDC80 KRT10 SPARCL1 SAA4 COL9A1 HPX GAA TK2 CTSF CREG1 KRT9 SHISA5 FRY PRG4 CFL1 NUCB2 SYT7 ENPP2 AGA GSN THY1 FAM20C COL1A2 ANGPTL1 OLFML3 SLC38A10 TAF1 CRYGD ATP6AP1 MGP NXPH4 CDC23 SEMA4B CCN2 DCD HYDIN FBN2 ACP2 TXN GPX3 B4GAT1 LRIT1 FRZB DBI QSOX1 FETUB MDH1 WSCD2 FUCA2 CFB SULF2 GC PLTP WFDC1 PROS1 CCHCR1 MAN2B2 KLKB1 KRT1 F9 CST3 CFHR2 KNG1 SBSN MLXIPL SFRP4 CYCS SDF4 CPE BASP1 OAF PCOLCE GPI PEBP1 ALDOC CNTN1 C2 F10 LTBP2 WIF1 TFPI2 C4B NRXN2 MACO1 DSC3 CCL14 APLP2 AMBP GALNT2 LEFTY2 TPI1 SCG5 PCSK1N CUTA PLG S100A8 PTPRG APOH NSG1 WFIKKN2 HSPA6 GNS IMPG1 RTBDN UBB SERPINF2 SPOCK1 IGF2 DCT GOLIM4 PIK3IP1 ITIH2 TIMP3 CFHR1 MDK HRG CLSTN1 CSF1 NRCAM TIMP2 VTN ALB CDH12 LINGO1 SERPIND1 LSR MYOC GNGT1 APOD LUM

Column: Table1.xlsx-ST6-Unnamed_1
Genes (543): PGLYRP2 F9 OAF SEMA3B BASP1 RCOR1 ITM2C THAP4 SFRP4 CFB MLXIPL DDTL ABI3BP PENK ADM SFRP2 CTSA CACHD1 SERPINE3 YWHAG CFHR1 APOA2 SDF4 TTR LSR B2M HRNR SYT7 PRDX6 LRRC4B CSF2RB CSTB FABP5 PDGFD EEF1A1 CDK3 DCD RTBDN CST6 FGFBP2 COL9A1 GPR37 KRT9 APOC2 ORM2 WIF1 CTSD HYDIN UCHL1 C4A CFH DSC3 ENO1 SULF2 SHISA6 LSAMP CFHR2 ATP6AP2 FGG HCN1 KRT6A SOD1 MAPDA JCHAIN NPTXR CFI GAA TCN2 SHISA5 CPQ IGFALS KRT17 IMPG1 DPP7 COA3 C1R PIK3IP1 ATP6AP1 VAMP2 CTSL CREG1 PEBP1 CPB2 PRELP DCN EFEMP2 GSTP1 WFDC2 FCGBP BCAN PLXDC2 NRCAM SERPINA7 IGFBP7 CCDC80 AHSG VIM FTL SHC3 C8B FBN2 XYLT1 MAN1A1 APP ITIH2 KRT5 FSTL4 SHBG LPL GC ATXN3 CCHCR1 GANAB PAM WSCD2 MFAP2 MXRA7 PLA2G2A DSG1 SORCS1 ALDH3A1 GOLM1 ENO2 ZG16 CALML5 FKBP1A NRN1 MST1 LAMB4 MAN2B2 SIAE CRYBB2 KNG1 DNAJC3 PLBD2 FMOD CST3 ADGRL1 A2M CD14 XCL1 APOA4 SEMA4B LDHA LYNX1 FAM20C TMEM200A NRXN1 LGALS3 PDIA3 SPARCL1 DAG1 EFNA1 MYRF TWSG1 NEU1 FRY CHRDL1 PLOD1 CYTL1 SERPINA3 MSTN COL6A3 C4B SELENOP OGN TGFB2 HP NME2 SAA4 ACTB PPIA EGFLAM AZGP1 MMP14 PLXNB2 HSPB1 HYOU1 RNH1 PON1 SERPINA6 CLU GRN AGA ADAMTS3 TYRP1 CDH2 F11 TXN DKK3 C8G SERPINF1 APOC3 VILL CNDP1 F2 EPDR1 CFL1 SOD3 GPI APCS SEMA7A CUTA CTSH SAA1 SPON1 GPX3 APOM HSPA8 GNGT1 HRG FETUB LEAP2 CELSR2 DMKN COL4A2 VTN FBLN1 PPT1 TIMP2 PRAP1 DSC2 CLSTN3 LRTM1 RARRES2 C6 CTSZ CYCS KRT78 AKAP10 CTSF PTPRG CFD RCN1 B4GAT1 PCSK2 APLP2 SCG3 DEFA1 OMG LRP2 APOC1 SERPING1 COLEC12 GFRA1 SERPINF2 HPX PVALB CPE FTH1 PCOLCE TFPI2 LCN2 QSOX1 IGFBP2 TKT SLPI C8A INAFM2 GLRX NAGLU STC2 OLFML3 PKM ITIH5 PRRT3 SPP1 HSPA6 C5 SLC38A10 KRT10 SORL1 HEG1 TBCA APOH CTBS FAM174A FBN1 KRT14 RS1 NPTX2 DBF4B STXBP5 SPINK1 SEMA3F RNASET2 DNASE2 LDHB SIRPA FUCA2 ANG TIMP3 CCN2 KLKB1 IGF1 APLP1 ANGPTL7 MACO1 CTSB HSPG2 LINGO1 DIPK1C MEGF10 GRIA4 BTD LCN1 SERPINA5 NUCB2 THBS4 ORM1 ITIH1 C7 CADM1 CRYGC LRIT1 TF TK2 PRSS56 CD59 C2 SELENBP1 NPVF GSN ECRG4 CCN3 SH3BGRL3 GAS1 LYZ LTBP2 HTRA1 MYOC DBI PROS1 APOA1 PAPLN UQCR10 PCMT1 FBLN7 MMP2 RBP3 PTPRZ1 FGB DEFB1 ITM2B ADAM10 TIMP1 RNASE1 NPC2 NBL1 ECM1 C3 FBLN5 CRYGD LRG1 CLEC19A NRSN2 CFP NOTCH1 WFIKKN2 MIF NTM TTC7A KRT16 COL18A1 ENPP2 CP SLIT1 LOXL1 S100A6 VGF F10 SERPINC1 OPTC KRT77 CLSTN1 TMEM198 CARTPT GP2 PGK1 CRYGS STC1 CDHR1 UBB SPINK4 LOC102723407 TNFRSF12A RNASE4 TCHH APOD LECT2 LGALS3BP CPAMD8 GGH ASAH1 TGFBI KERA PCSK1 PCSK1N GNS GSTO1 LTBP3 CDC23 PLG NRXN2 ALB CRYGB FXYD6 ADGRL3 NELL2 PRNP IGFBP4 IGFBP6 ISLR NRXN3 C1S KBTBD11 ALDOC GM2A COCH ANGPTL1 ANXA2 CHI3L1 ACP2 CDH13 COL1A1 SERPINA4 PLD3 FAM3C MDK SHROOM3 PTGDS KRT1 NUCB1 LEFTY2 CNTN1 COL2A1 KRT2 GNPTG MGAT1 TMEM131L SDC1 F12 PRSS1 VASN TPP1 GALNT10 GOT1 HEXB CHGA C1RL XIRP2 FRZB COL9A2 THSD4 IGF2 TAF1 HLA-C SORT1 TMSB4X S100A4 CLEC3B SPOCK2 MDH1 DSC1 SBSN SELPLG COL1A2 GOLIM4 AMBP ITIH4 GAPDH TAC3 KIF5C THBS1 GPNMB ALDOA F5 MINPP1 QPCT SPOCK1 PRG4 CDH12 SFRP1 C16orf46 CSF1 IGFBP5 AGRN APOE PSAP RBP4 SCUBE1 THY1 TPI1 PGAM1 NXPH4 SCG5 SPARC FLG2 COX16 A1BG AGT SEMA3A GDF11 CXCL14 FGA TRH PLTP NSG1 FSTL1 TPM3 GALNT2 PEBP4 CRTAC1 SERPINI1 CCL14 IGFBP3 WFDC1 C9 SGK2 S100A8 PRDX2 EFEMP1 AFM CHGB MROH2B TMSB10 PRDX1 SELENOM CASP14 PRKCSH CADM2 LUM DCT SCG2 CLSTN2 TSKU PCP4 SERPIND1 SERPINA1 HEXA MGP CD99L2 CLN5

Column: Table1.xlsx-ST8-Supplementary_Table_8_The_correlation_between_the_degree_of_lens_opacity_and_APs_by_spearman; Table1.xlsx-ST11-Supplementary_Table_11_Results_of_the_comparisons_of_AP_expression_levels_of_the_dAge_associations_across_all_individuals; Table1.xlsx-ST12-Supplementary_Table_12_Results_of_the_comparisons_of_AP_expression_levels_between_different_biological_age_groups
Genes (177): ACTB PTPRG CD99L2 FRY SELENOP MAN2B2 PRDX2 WIF1 APP RNH1 PGLYRP2 SBSN SLPI TGFB2 VASN COA3 TAC3 NRCAM HRNR S100A4 GSN SEMA3A LRG1 GOLIM4 LTBP2 RCOR1 CDH12 INAFM2 C16orf46 LDHB LGALS3BP RBP4 GSTP1 FKBP1A NAGLU NRXN1 ITM2B CTSH NTM CHGA HSPA6 C3 COCH KRT16 DCD SLC38A10 PRRT3 AMBP NXPH4 FSTL1 GOT1 GGH ADGRL3 SEMA7A ADAMTS3 CPQ SERPIND1 EEF1A1 COL9A2 PENK APOA1 GRIA4 IGFBP7 LCN2 DSC1 DSG1 OMG EFEMP1 CASP14 CLSTN1 TK2 FBLN7 MGAT1 DAG1 SOD1 PROS1 LRP2 PCSK1 APLP1 XIRP2 YWHAG VGF THAP4 CPE GNS NUCB2 PCSK1N PTPRZ1 SERPINI1 KRT2 PKM HPX LEFTY2 FAM174A TXN CFD MMP14 SIAE LPL TFPI2 SPOCK2 SCUBE1 KRT5 ITM2C KRT6A LAMB4 ECRG4 COL2A1 XCL1 NUCB1 RBP3 TPM3 CRYGS KNG1 APOH KRT10 KRT1 LYZ SHC3 IGF1 DNASE2 HSPB1 HSPA8 CNDP1 NELL2 CSTB ABI3BP GSTO1 CTSD HYOU1 COL6A3 SPARCL1 CTSZ LEAP2 C9 PRDX1 APOA2 SCG3 CTBS SERPINA6 ANXA2 AGRN XYLT1 CLSTN2 DPP7 CTSA NPTX2 HEG1 AKAP10 TPI1 QSOX1 LINGO1 CHRDL1 NRSN2 STXBP5 SAA4 LTBP3 EPDR1 GPNMB SPINK1 FBN2 AFM TPP1 COL1A2 NOTCH1 B4GAT1 GRN AZGP1 TMEM198 VTN FLG2 TTC7A DCT SPOCK1 PRDX6 CCHCR1 COL9A1
